Paper: PMC4263396
Source: Rummagene, which extracts columns of genes from supplementary tables. Genes are given as human symbols even where the study used another organism, and not in the table's order.

Column: pgen.1004849.s010.docx-0-Note_1
Caption: 11 serotype D MAT a specific and 13 serotype D MATα specific PCR markers (**S6 Table**)  Serotype D mating type specific PCR primers employed for strain confirmation.(DOCX)  Click here for additional data file
Genes (13): C5, C12orf57, PLEKHM1, C6, C3, NDUFA2, ENPP3, C4A, SUPT20H, C7, C2, CD80, C9
